Paper: PMC5154163
Source: Rummagene, which extracts columns of genes from supplementary tables. Genes are given as human symbols even where the study used another organism, and not in the table's order.

Column: 13073_2016_382_MOESM1_ESM.xlsx-Table_S13-GENE
Genes (967): AARD, ABAT, ABCA7, ABCB10, ABCC8, ABCG1, ABLIM3, ABTB2, ACBD6, ACCS, ACIN1, ACKR3, ACOT13, ACOXL, ACSS1, ACSS3, ACTN1, ACTN4, ACTR8, ADARB2, ADCY9, ADK, ADORA1, ADORA3, AFAP1, AFDN, AFF4, AGAP1, AGPAT3, AGR2, AGXT2, AHNAK2, ALDH3B1, ALKBH1, ANK2, ANKRD11, ANKRD16, ANKRD44, ANO1, ANO2, ANXA6, AP2A2, AP4B1, APBB2, APP, ARHGAP17, ARHGAP26, ARHGEF18, ARHGEF3, ARID1B, ARID5B, ARL15, ARPC1B, ARSB, ARSG, ASAP2, ASB13, ASB15, ASCC3, ASIC2, ASTN2, ATF1, ATF6, ATG16L1, ATIC, ATP10A, ATP5MC2, ATP5MC3, ATP5PB, ATP8B3, ATXN10, ATXN7L1, AUTS2, B3GNT3, BAG3, BAIAP2, BAIAP2L1, BANP, BCAM, BCAR3, BCAS1, BCL2, BCL7C, BDKRB2, BFSP2, BHLHE40, BLVRB, BMF, BMPER, BMPR1B, BPTF, BTBD9, C19orf38, C1orf167, C1orf21, C2orf42, C6orf132, C8orf34, CA12, CACFD1, CACNA1C, CACNA1H, CACNA1I, CALR3, CAMTA1, CAP2, CAPN13, CAPN9, CARD10, CARD19, CARS1, CASQ2, CATSPERB, CATSPERE, CBFA2T2, CCBE1, CCDC148, CCDC32, CCDC57, CCDC85C, CCDC88C, CCN4, CCND1, CCNO, CD14, CD59, CDC123, CDC25B, CDC42EP3, CDC42EP4, CDC73, CDCP1, CDHR3, CDK6, CDKAL1, CDKL3, CDS1, CELSR1, CEMIP, CERS3, CERS4, CFD, CHKA, CHN2, CHPT1, CHST8, CIB3, CIB4, CLC, CLCN3, CLCNKB, CLDN14, CLDN4, CLMN, CLN5, CLSTN3, CLVS1, CMBL, CNBD2, CNDP2, CNIH4, CNTNAP5, COG2, COL16A1, COL24A1, COL2A1, CORO2A, CORO2B, COX10, CPA5, CPLX1, CPNE5, CPPED1, CRACR2A, CRAMP1, CREB3L2, CRIM1, CRTC1, CRTC3, CSK, CSNK1G3, CTBP1, CTBP2, CTDP1, CTNNBL1, CTNND2, CYP2B6, CYP4F3, CYP4V2, CYTH2, DACH2, DAPK2, DCAF13, DCAKD, DCHS1, DCLK1, DDR1, DDR2, DDX10, DDX28, DDX55, DGKA, DGKE, DHCR24, DHX9, DIP2C, DIS3L2, DLG2, DLG5, DLGAP1, DLGAP4, DMBT1, DMXL2, DNAAF1, DNAH17, DNAH3, DNAJC16, DNAJC27, DOCK10, DOCK9, DOK7, DPP10, DPP9, DRAM1, DRC8, DSCAM, DSN1, DSP, DSTN, DTD1, DUSP5, DYM, DYSF, DZANK1, E2F1, ECE1, ECH1, ECI1, EDAR, EEFSEC, EEIG1, EGLN1, EIF4EBP1, ELAPOR1, ELK3, ELOC, EME2, EML6, ENTREP1, EPB41L4A, EPB41L5, EPN3, EPSTI1, ERGIC1, ERV3-1, ESRRG, ETNK2, EXOSC9, EXT1, EYA2, EYA4, EZR, F5, FAAP20, FAIM2, FAM114A1, FAM135B, FAM161B, FAM174B, FAM178B, FAM53B, FANK1, FARP1, FASTKD1, FBLN1, FBN3, FBP2, FBXL18, FBXO15, FBXO28, FBXO32, FCRLB, FGFR2, FLNB, FMN1, FMN2, FOXJ3, FOXN1, FOXN3, FOXO3, FOXO6, FSIP1, FSTL4, FTO, FUT8, FYCO1, GAA, GAB2, GADD45B, GAL3ST4, GALNT10, GALNT14, GALNT18, GALR1, GCM1, GFER, GFM1, GFOD1, GGA2, GIGYF2, GINS4, GLI3, GLRX5, GMEB2, GNG7, GNL3, GPC3, GPD1L, GPHN, GPR19, GPRC5A, GRB14, GRHL2, GRIK4, GSE1, GSK3A, GSTA4, GTPBP3, GUCD1, H2BC5, HAGHL, HBP1, HCN2, HDAC4, HECTD1, HEMK2, HERC1, HERC6, HFE, HHAT, HIP1, HIPK1, HIVEP1, HLA-B, HLA-C, HLCS, HNRNPL, HOXC13, HPCAL1, HPN, HS1BP3, HS3ST6, HS6ST1, HSDL2, HSH2D, HSP90AA1, HSPA1A, HSPB7, HUWE1, IDUA, IFT27, IFT54, IGF1R, IGF2BP1, IGF2BP3, IGFBP4, IGSF21, IGSF3, IL16, IL17RE, IL20RA, IL3RA, IMMT, INKA2, INSIG1, INSR, IP6K3, IQSEC1, IRAG1, ISG20, ITGAL, ITGB5, ITPKB, IVD, JDP2, JUP, KANSL1, KAT6B, KAT8, KAZN, KCND3, KCNH1, KCNMA1, KCNQ3, KCNQ5, KCNS3, KDM4B, KIAA0825, KIAA1217, KIF2A, KIFAP3, KLF13, KLHDC8B, KLHL14, KRI1, LAG3, LAMC1, LCLAT1, LDB1, LDLRAD1, LDLRAD3, LGR4, LHFPL2, LIAT1, LIMK1, LLGL2, LMNA, LMNTD1, LMOD1, LMX1B, LPIN1, LPP, LRFN2, LRP1B, LRP2, LRR1, LRRC23, LRRN2, LSM10, LSM5, LTBP4, LURAP1L, LYNX1, LYPD1, LYPD6B, LYZL2, MACF1, MAD1L1, MAGI1, MAGI2, MAML3, MAP3K12, MAP3K13, MAPKAP1, MAPKAPK2, MAPRE2, MAPT, MARK3, MARK4, MAST4, MBOAT1, MBOAT7, MBP, MCC, MDH1B, MEAF6, MED21, MED24, MEOX1, MEST, METTL13, METTL17, MFSD11, MFSD6, MGAT3, MICB, MIDEAS, MIER1, MINDY2, MIPOL1, MLPH, MMP9, MOB2, MOCS1, MOV10L1, MPC1, MPC2, MRPL14, MRPL34, MRPL38, MRPL4, MSI1, MT2A, MTA1, MTCL2, MTF2, MTFR1, MTMR12, MTO1, MTR, MTSS1, MTUS1, MUC13, MUC5B, MYH9, MYL6, MYO10, MYO1D, MYO5C, MYO9B, MYOF, MYRIP, MYT1L, N4BP3, NAA30, NAALADL2, NADK, NAPRT, NARF, NAV2, NBEAL1, NBPF1, NCALD, NCAM2, NCOA7, NCOR2, NDRG1, NDRG4, NDUFC1, NDUFS1, NDUFS4, NEBL, NEDD4L, NEURL4, NFATC4, NFE2L1, NFKBIA, NFU1, NHSL2, NHSL3, NIBAN2, NINJ1, NISCH, NKAIN1, NMNAT2, NMNAT3, NOL4L, NOSTRIN, NOXA1, NOXRED1, NR1D1, NR2C1, NR5A2, NRG3, NSMCE2, NTRK3, NUCB2, NUDT6, NVL, NXPE3, OCEL1, OGFOD3, OGG1, OMA1, OPA3, OSBPL10, OTUB2, OTULIN, OVOL1, OVOL2, OXTR, PACSIN2, PADI1, PADI4, PAK2, PAK4, PALLD, PALM, PAM, PANK1, PANK3, PCGF3, PCMTD1, PCSK2, PCTP, PCYT1A, PDCD6, PDE4A, PDE4D, PDE4DIP, PDK3, PDLIM5, PDS5A, PDZK1, PELI2, PEMT, PERP, PET117, PEX14, PFKFB3, PGAP2, PGAP3, PGLYRP2, PGS1, PHKG2, PHRF1, PI4K2A, PIGH, PIGK, PIGO, PIK3R1, PIK3R3, PITPNC1, PKHD1, PKIB, PKM, PLA2G12A, PLA2G4C, PLA2G6, PLBD1, PLEKHA6, PLEKHF2, PLIN3, PLK2, PLXNA2, PLXNB2, PLXND1, PMS2, PNPLA2, POLA1, POLR3E, POMT2, POU5F1, PPFIA3, PPM1B, PPM1J, PPP1R21, PPP2R2C, PPP3CA, PPP5C, PPP6R1, PPTC7, PRCC, PRCD, PRDM15, PRICKLE2, PRIM2, PRKAR2B, PRKCA, PRKCE, PRKCH, PRKCZ, PRMT8, PRORP, PRR15, PRRC1, PRXL2A, PSD3, PSD4, PSMD3, PTCH1, PTCH2, PTGES2, PTH2R, PTK2, PTMS, PTPA, PTPRD, PTPRN2, PTPRO, PTPRT, PTTG1IP, PUM2, PXDN, PXK, QSOX1, QTGAL, RAB11FIP1, RAB11FIP4, RAB26, RAB27B, RAB33B, RAB36, RABEP1, RABGAP1, RABGEF1, RAD51, RAI14, RALGPS2, RANBP1, RANBP3L, RAPGEF1, RASSF3, RBBP5, RBBP8NL, RBCK1, RBFA, RBM27, RBM33, RBPMS, RC3H2, REEP1, RERE, RGS1, RGS9, RHBDF2, RHOBTB3, RHPN1, RNASEH2B, RNF144A, RNF223, RORA, ROS1, RPE, RPGRIP1, RPS6KA5, RPTOR, RSAD1, RSF1, RUFY3, RUSC1, RUVBL1, RXRA, S100P, SBNO2, SCAF11, SCARB1, SCNN1G, SCTR, SDC4, SDK2, SDR39U1, SEC11A, SEC14L2, SEC14L5, SELENON, SELENOT, SEMA4B, SEMA6D, SERINC2, SERP1, SERPINA11, SFI1, SGIP1, SGPL1, SH2D4A, SH3BGR, SH3PXD2A, SHANK2, SHB, SHC2, SHF, SHISA9, SHROOM3, SHTN1, SIDT2, SIPA1L3, SIRT5, SKA1, SKAP1, SLC10A7, SLC13A3, SLC17A9, SLC18A2, SLC19A2, SLC1A2, SLC20A1, SLC22A23, SLC22A5, SLC25A25, SLC25A29, SLC29A1, SLC29A3, SLC2A1, SLC2A13, SLC2A4RG, SLC2A8, SLC30A6, SLC35F2, SLC38A12, SLC45A4, SLC46A1, SLC66A2, SLC7A2, SLCO4A1, SLX9, SMOC2, SNAP29, SNX25, SNX29, SNX9, SORBS3, SPAG1, SPAG16, SPATA46, SPATC1, SPEG, SPOCK2, SPTAN1, SPTBN5, SPTLC1, SRRM3, SS18, SSU72, ST6GALNAC3, ST8SIA6, STARD10, STARD13, STARD3NL, STAU1, STAU2, STEAP1B, STK39, STON2, STX1A, SUCLG1, SUGCT, SULT1A2, SULT2B1, SUN1, SUSD6, SWAP70, SYCP1, SYMPK, SYN3, SYNE1, SYNJ2, SYTL2, SYTL3, TACC2, TARBP1, TATDN3, TBC1D16, TBC1D22A, TBC1D2B, TBC1D9, TBXAS1, TCAIM, TDP1, TDP2, TECPR2, TEKT5, TENM4, TESK1, TFAP4, TFRC, TGFBR3, THRB, THSD4, TIAM1, TIMM13, TIMM23B, TJP3, TLCD4-RWDD3, TLE3, TLE5, TMEM106B, TMEM120B, TMEM131, TMEM131L, TMEM184A, TMEM250, TMEM266, TMEM63A, TMEM80, TMEM9, TMEM97, TMPRSS2, TMPRSS3, TNFSF10, TNK2, TNS3, TOLLIP, TOMM7, TP53INP1, TP63, TPD52, TPD52L1, TPM4, TRAF2, TRAK1, TRAPPC9, TRIM2, TRIM27, TRIM47, TRIOBP, TRIQK, TRPM1, TRPS1, TSLIG3B, TSPAN14, TSPAN9, TTC16, TTC23L, TTC7A, TTLL12, TUBA3E, TUBB2B, TUFT1, TULP4, TWF2, U2AF1, UAP1, UBAC1, UBE2R2, UBE2T, UBE3C, UBQLN1, UCHL3, UGGT1, ULK4, UNC45A, UPB1, USP20, USP22, UTP20, UTS2B, VAV2, VAX2, VILL, VIRMA, VMA21, VNN2, VPS11, VSX2, WDR1, WDR17, WDR45B, WDR46, WDR81, WDSUB1, WFS1, WIPF3, WNK1, WNT4, WNT7B, WSB2, WWC1, WWOX, XYLT1, YEATS4, YTHDF1, YWHAB, ZBTB16, ZBTB20, ZC2HC1C, ZC3H12D, ZC3H15, ZC3H4, ZFAT, ZFP36L1, ZFPM1, ZFYVE19, ZHX2, ZKSCAN1, ZMAT4, ZMIZ1, ZNF100, ZNF107, ZNF141, ZNF233, ZNF263, ZNF331, ZNF341, ZNF43, ZNF432, ZNF487, ZNF564, ZNF587, ZNF598, ZNF600, ZNF610, ZNF641, ZNF710, ZNF8, ZNF827, ZSCAN1

Column: 13073_2016_382_MOESM1_ESM.xlsx-Table_S14-Target_gene
Genes (5): ANXA13, GSTM1, LDLRAP1, LRRIQ3, TM2D3

Column: 13073_2016_Article_382.nxml--Gene
Caption: of genes differentially regulated between ER+ (n = 808) and ER– tumors (n = **2**)  List of regSNVs associated with the expression of their target genes in TCGA primary tumorsGSTM1RPS26TRAPPC4LRRIQ3XKR9TSFMSETD9NSUN4CEBPZLRRC37AANXA13TM2D3HTR7P1LDLRAP1OR4E2
Genes (7): ARID1B, DOK7, HPCAL1, IGF1R, NAV2, RGS10, YPEL2

Column: 13073_2016_Article_382.nxml--Target_gene
Genes (14): ANXA13, CEBPZ, GSTM1, LDLRAP1, LRRC37A, LRRIQ3, NSUN4, OR4E2, RPS26, SETD9, TM2D3, TRAPPC4, TSFM, XKR9
